Source: Rummagene, which extracts columns of genes from supplementary tables. Genes are given as human symbols even where the study used another organism, and not in the table's order.

Genes (6): C6orf47 GPANK1 MSH5 BAG6 PRB3 CLIC1
Column: 1678-7757-jaos-14-06-0443.nxml--Group
Caption: the percentage of the remaining bone support, as observed in the isocaloric group G7 (**Table 2**)  Mean and standard deviation of PBS (%) in ligated and unligated teethG1G2G3G4G5G6G7

Paper: PMC4327297
